Paper: PMC9338612
Source: Rummagene, which extracts columns of genes from supplementary tables. Genes are given as human symbols even where the study used another organism, and not in the table's order.

Column: 12885_2022_9934_MOESM3_ESM.docx-0-Unnamed_0
Caption: Additional file 3: Table 3. Univariate Cox regression analysis and multivariate Cox regression analysis based on Akaike Information Criterion (AIC) of differentially expressed genes (DEGs)
Genes (22): CDK1, OIT3, HAMP, ZWINT, IDO2, TRIP13, FCN2, FLVCR1, COL15A1, PRC1, BBOX1, CAP2, TOP2A, DEPDC1B, PTTG1, NUF2, CENPL, UBE2C, TRIM71, EZH2, RACGAP1, PBK
